Source: Rummagene, which extracts columns of genes from supplementary tables. Genes are given as human symbols even where the study used another organism, and not in the table's order.

Genes (999): NODAL, COL6A1, MSC, PAPPA, FGF10, COL6A2, ACOX2, OLFML1, ADCYAP1R1, HRCT1, NYNRIN, SGIP1, COL15A1, TLE2, ICAM1, IL2RB, CHN1, COL7A1, PCDHA13, FBLN5, DZIP1L, CACNA2D1, POU5F2, SOD3, DPYSL3, CNRIP1, MYL9, FOLR1, VSTM4, WTIP, MAP4K3, PHGDH, HHIP, HSPB8, OSMR, SLC29A1, FMOD, SPSB4, FN1, STK11, ZNF135, FHL3, OR2K2, SPATA16, HAAO, SPATA18, DIP2C, ALDH16A1, NTF3, CDRT4, MICU3, ADAMTS4, TMEM200B, PLTP, SERPINE2, SPINT2, KCNIP1, C1QTNF9B, APCDD1L, CREB3L1, DSEL, ENPP6, VAX2, WNK3, KRTAP27-1, ASIC2, MAGI2, CELF4, MITF, CCDC68, ALLC, MMP27, ZNF471, CCL7, CACNA1C, C16orf82, S1PR3, MFAP4, P2RX1, TUBA1C, FXYD1, CSRP2, PTGS2, LRRN4CL, ACTR3C, RFPL4B, CFH, CIMAP1C, ADRB3, ADGRB3, BCL9, RASSF8, CHI3L1, MAFB, PRKD1, ICAM4, PI15, PTPRM, ERFE, SH3RF3, GRIA3, ABCA8, CDH11, TMEM100, TMEM95, POU2AF2, GUCY1B1, ARMCX1, PRKCH, ZDHHC15, DNAH9, PGS1, POR, SH3GL3, MAGEE2, SLC2A7, IL1R1, PLAT, SPARC, CES5A, GLI2, CYP7B1, ADH1B, REM1, FKBP6, CSF1R, CX3CL1, PSKH2, ADAMTS2, FBXO17, MOXD1, ZNF503, PLXND1, CDO1, SLC30A8, TRIM50, TBC1D19, COL6A3, MMP19, PSD3, BMPER, CEACAM19, ACSM3, BBOX1, LRCH2, SYNDIG1, COL1A1, NRP2, TNNC2, IL25, NAT8, CXCL14, LOXL1, PLAC9, DSCAML1, PPP1R14A, DDR2, TEAD2, LRMDA, ARHGAP20, SULF1, TPM2, DCN, ENOX1, NOVA1, IGFBP6, NAP1L3, AOC3, IFI16, ERVV-1, GGTLC1, CILP, ZNF660, CHRD, SOX5, FAT4, CSRP1, NIM1K, COL4A2, SLC1A7, HHLA1, SLIT2, NAV3, PRDM6, TGFBI, TVP23A, PLEKHF1, NFATC2, EFEMP1, PPP1R3C, RDH8, ARHGAP10, PNMA8B, PRTG, SORCS2, COLEC12, ADRA1A, GNRH2, COL13A1, COLEC11, PTGER2, LDB2, RHBDF1, ARHGAP28, MAP1LC3C, SPMAP2, ABCA9, TRABD2B, TMEM119, MAP1LC3B2, TRPC4, TSPAN7, FGF7, RBMS3, GPX8, VAT1L, DDAH1, KRTAP26-1, FSTL3, PTCH1, ADGRD1, COL27A1, C10orf71, MS4A13, PDZRN3, TMEM176A, MPDZ, DBH, CCL2, LCE6A, NLGN1, MTPAP, CNTN4, ST3GAL4, NDUFS2, TMEM47, MUSK, SLCO1C1, GUCA1B, MAB21L2, ACKR3, TENM4, RORA, CPA5, FZD10, CAV3, UNC13C, WFDC1, KRTAP1-3, HLX, MYH2, NFATC1, LCE2B, TFPI2, CYP4F12, FSTL1, ENAH, TRERF1, SPATA31F1, EYA1, TIPE3, SPACA6, BMP7, OSBPL5, AEBP1, GLI3, NAV2, ACTN1, DOK6, SLC24A3, AKAP12, DPRX, SPANXB1, SDC2, PHACTR3, DACT1, PRIM2, CCNJL, RBPMS, FOXF2, ZNF626, DNHD1, HOXB2, GNAO1, PKNOX2, MYBPH, OR4F15, APOC1, SERTAD4, DNAJC5B, PZP, THPO, MMP8, CCL11, SLC6A2, CES1, TMEM212, STUM, TNFAIP2, MMP14, CALHM5, PRELP, DYDC2, STEAP4, IGFBP7, GPR162, ZNF532, ZSWIM2, ADAMTS1, RFTN2, CYBRD1, NKX2-3, TBXA2R, BHMT2, RADIL, GXYLT2, SLC7A13, CLIC6, GLIS1, PITX1, EMID1, PTN, APOL1, DGAT2L6, PGR, CPA1, DCLK1, HFM1, IDO2, ALAS1, DOK5, HS3ST3B1, FEZ1, IZUMO1R, FDCSP, MC2R, GPSM1, ADAMTS12, SLIT3, TM4SF1, SPAAR, COMT, EVC, ZSCAN1, LAMA4, ANTXR1, MXRA7, NPAS3, PTHLH, KRTAP1-5, PLET1, STON1-GTF2A1L, TECTA, ZDHHC11, SRPX2, TSPAN6, EMILIN1, LRRC3C, RBPMS2, ANGPT1, MTRR, STAC2, EHD2, SERPINH1, FAM171B, TNFAIP6, SNX21, SH3PXD2A, PAPLN, TDRP, PAQR5, RNF26, SIGLEC15, TSPAN11, C1QTNF7, ASPN, OR8B12, KIAA0408, NLGN4X, FAM180A, C5orf58, TRIM64C, THY1, ADAMTS3, PEG3, FAM120B, RSPO2, MRGPRF, TACC1, COL16A1, CSN3, NTN1, ADAMTS10, THOC5, OR4D6, CATSPERT, ZNF423, PIH1D1, LAMA2, STON1, SVEP1, CCL13, CTNND2, SSMEM1, SLC16A4, CHST3, TNXB, TACR1, ZNF454, COL5A2, RAB3IL1, MPG, ITPRIPL2, LRRC17, LUM, GJA1, OR4D10, ROR2, C11orf58, IGF1, TRAF3IP2, IGDCC4, ASAP1, CHIA, KCTD15, FGF1, ISL2, ADAMTS5, HOXD3, CLEC14A, RHBDD2, FIBIN, C9, FIGN, TNS2, EPHX1, PTPN14, PABPC5, ABI3BP, DKK3, ADAMTSL3, ZNF730, TMEM178B, TACR3, C6orf58, CNTN1, GNB4, HS3ST3A1, DNMT1, MXRA5, RBP1, COL18A1, PDGFRB, PCDHA8, PREX2, COL5A3, ALPL, GPR20, CTSK, DPT, EPCIP, TCF21, MYMX, SCARA3, SALL1, FBLN1, BOK, SCN7A, ACVRL1, PCSK2, LARP6, KAZN, PDE4B, EDA, ARHGAP6, ADGRA2, ALDH1A3, FILIP1, NEXN, LCE1A, LOX, CFD, WASF3, RGS4, CLIC2, RORB, CXCL6, TIMP2, HAUS7, NUAK1, ITGB3, ST8SIA1, OLFML3, TMEM132C, DYRK3, STS, BGN, CRMP1, NID1, CXCL12, PARVA, LHFPL6, SACS, HOXD9, VIPR2, EPHA7, PRICKLE2, RXFP1, EDNRA, EVA1B, MMP16, ZIM2, FAAP20, GPR151, PRKAR2B, LCE4A, CFAP90, MUC21, NKD2, ITIH5, KRTAP1-4, SPON2, IL1RAPL1, SLFN12, GPR85, CHRNA9, CRTAC1, COL5A1, GSG1L2, MRC2, ZNF521, FGFR1, ETV1, LOXL4, C12orf71, PLPP7, RBP5, SULT1C4, FAM133A, GGTLC2, PF4V1, HPD, LGI1, GHR, DTX3, GLIS2, EXOC1L, CSMD3, CMYA5, PRICKLE1, GOT1L1, SHANK1, VCAM1, FAIM2, CDKL1, CLSTN2, EVC2, NCAM1, LRRC18, FXYD2, CXCL1, MT2A, MYH8, FXYD6-FXYD2, SCARA5, NR2F1, DKKL1, ETV5, WLS, ANGPTL4, TEF, KIRREL1, IL17B, PCDHB1, PLD1, PDLIM4, PYGO1, COL4A1, CPED1, PDE10A, STK32B, LPAR1, ELN, AGTR1, SLC24A4, CLSTN3, ZNF536, FAM216B, DCDC2C, ITGA11, LRRC49, MSRB3, CREBZF, HMGCLL1, RUNX1T1, F8A2, VCAN, NR1H4, KCNT2, KRT82, RAET1E, FERMT2, MC4R, TMEM209, SLC16A2, XAF1, AARD, TBX3, RHBDL3, TWIST2, TBX2, IL7, PHYHD1, HOXC4, GALNT15, SLC6A1, EMP1, PPP1R3G, PDPN, COL24A1, TRIL, PRDM9, CCL21, CHSY3, COX7A1, EHBP1, PCDHA2, HSPB2, AOC1, OR4F6, MACF1, BNC2, PRRX1, PCDH7, HAPLN1, RBMS1, TAAR8, NDNF, CHST1, SSC5D, TIMP3, PXDNL, COL8A1, FOXL1, LCAT, SIX2, RARRES2, DZIP1, PCDH19, CCDC85A, RASL11A, FRMD6, EMP2, ITGA9, DCHS1, BOC, ARHGEF25, FOXC2, DAPK2, SHISAL1, COL1A2, CNN1, MAMDC2, PRRG1, ISLR, FOXF1, GDNF, CTXND1, TMEM92, RGS17, FGF2, FRZB, ZNF727, TMEM215, RBMS2, ABCA6, MMP13, HOXB1, KIAA1755, FAM107B, CCDC39, CCL19, GGT5, SLC25A18, AUTS2, MYOCD, MTCL3, PTPRG, SNCAIP, GFRA1, KANK2, EFCC1, PDLIM3, COL6A5, KCNH1, NXNL2, TNS1, PLAU, TEAD3, TGFB1I1, IGFBP3, ADAM33, VEGFC, PTK7, ENDOU, RSPO1, RASSF5, GEM, ELANE, FXYD6, TRIM49B, IP6K3, PODN, SFRP1, GBP1, STOX2, HPSE2, FGF14, SOBP, ADCY5, TRPA1, TPRG1, PAMR1, PHKG1, PTGFR, SPTBN1, PRTFDC1, ZNF98, PRR16, LCE1E, RNF112, PCDHA3, ZNF474, MYOC, ASIC5, FAM170B, RHOJ, HGF, LRRTM2, MGP, ITGA8, ENPEP, CCDC8, PLSCR4, PPFIA2, LY96, MB, PRKAG3, PANX1, CLIP3, TRIM66, FBXL7, NEGR1, FXR1, MYH13, CPEB1, PDE1C, LRRC15, FBLIM1, LYST, C11orf96, HOXA2, TAAR6, TMEM204, THBS1, GSTM5, FLRT2, TNC, POFUT2, CIB4, ANKRD33B, CAVIN3, ARHGAP29, SERPINE1, RGR, SYDE1, HOXB5, C1QTNF2, PTGES, WNT5A, PTCH2, LCE2C, NR2F2, LYG2, COL3A1, TTC28, ATOH8, KRT85, ZNF667, ACTN2, COL12A1, VGLL3, NKAIN3, HOXD11, ARSJ, TUBB6, TMEM176B, HOXB3, PNMA8A, SLC22A17, MEIS2, SERPING1, ARHGAP24, TSHZ3, INSYN1, SASH1, CSPG4, TAAR9, GNG11, ADAMTSL2, ADGRL3, FGFR2, NID2, CPNE8, PEAR1, MYL3, CCT8L2, MAPK10, PHF21B, OMD, KCTD12, OST4, PMP22, CHRNB3, HOXC8, EDIL3, ARHGEF17, IL34, SCARF2, ZEB2, PCDHA4, PCDHA9, OR1L8, CACHD1, ZNF90, PCDHAC2, ADAMDEC1, GLP2R, BICC1, METTL24, CSNK2A3, EDA2R, SMARCA1, CTNNA1, VASN, IGFBP5, LMOD1, GPX3, PTPN13, ZNF486, APCDD1, PRIMA1, CNNM1, SOX13, IRS1, DCLK2, TMEM108, PIEZO2, LRIT1, PRDM11, ABLIM3, TMEM132E, PCDHAC1, CACNA1H, IDO1, EDNRB, HOXD8, CP, RSPO3, CRISPLD2, HOXD10, PRCD, PALM, PABPC4L, MYMK, STMN2, TNN, PTGIR, SEMA3D, C6orf118, RXRG, TXNRD2, UBD, RNF113B, FLT3LG, HMCN2, LRRC61, MMP17, CLEC18A, LAMB1, SNED1, TCEAL7, AFAP1L2, ACSM2B, RTL5, FNDC1, GABRR3, CCDC89, PCDHA6, GAS7, NOX4, ZNF197, HHIPL1, APOE, ANGPTL2, DAAM2, PCDH18, SPRY4, LCE2A, BMP5, STOML3, NAV1, OCM, CLMP, SPATA13, FAM110B, PCDHA11, A2M, A4GALT, SLC9A9, TRPM1, WFDC8, ALKAL2, MPP2, SERPINB12, PCDHA12, FOXS1, NDN, FBN1, PCBP3, HAS2, GPR68, HECW1, C14orf132, CHST8, TRAFD1, KERA, SHISA2, PROCR, CNTNAP2, GPC6, KIAA1614, ACSM2A, UST, CLEC11A, PHLDA3, PCDHA10, FAM20A, BMP4, BAHCC1, SSBP4, PCDH9, PHLDB1, EFS, RIPOR3, SBNO2, MEIS1, DEFB124, HOXB4, SOCS3, PRTN3, AXL, CALD1, TMTC1, ZNF716, HTRA3, SERPINF1, SNAI2, MEX3B, CHL1, KIAA1217, SORCS1, EVA1A, RCVRN, AGBL1, SPARCL1, KCNE4, TCF7L1, ADAMTS9, AMPH, UNC5C, PXDN, TSKU, NFASC, RND3, CCL8, NES, ADAMTS14, SCN2B, MXRA8, FLNC, BHLHE22, STAT6, S1PR2, FHL2, ITGA5, LIFR, KLHL38, GALNT17
Column: 41588_2026_2755_MOESM6_ESM.xlsx-top1k_proteinCoding_gene-Topic28_Gene

Genes (998): OR10H5, OCM, CLDN12, NCAN, NDST3, ACOT13, B3GNT6, NEURL1B, ASPA, TMED6, RNF43, CIPC, MOGAT2, DENND1B, CMAS, PROM2, GOLM1, EDN1, PAPSS2, TST, HOXA6, TATDN1, TCIM, ME3, SRGAP1, PTGR1, MCU, SARNP, TRAF3IP2, CCDC9B, UGT2B17, AKAP6, NDUFB9, RNF186, EDIL3, LGALS3, ORMDL2, CYP3A43, CTCFL, SLC25A23, SLC44A3, TAS2R8, NAT2, CPA6, TMEM238L, IMPG2, FASTKD4, OR51L1, PRPF38A, TMT1B, XAGE2, ZNF608, MANSC1, SLC41A2, KRTAP21-1, ZNF575, NPVF, BMP3, MRO, CLRN3, PDHA1, TP53INP2, AGR3, GBA3, ANO5, GUCA2A, C14orf180, ZNRF2, PHLPP2, NFIA, OR2G2, STK38L, BCL10, SERP2, COMMD9, PIRT, VCX2, MOBP, SNX7, OR2S2, MAL2, TTC1, RAD51B, THG1L, KCNG1, CYP2C19, STAP2, MT1B, MYO5C, ZSWIM3, CBLC, SPATA22, STK32A, RGS22, L1TD1, GGH, BMP15, CEACAM6, NRXN1, STEAP2, BCO1, SH3RF2, HTR3E, NPY2R, SACK1B, ZNF85, TDRD5, DMRTA1, ATAD3C, CREB3L3, CTSV, EFNB2, SLPI, PRSS12, TMEM174, DNAJC11, PAQR5, VWA5A, ABHD17C, STRADB, PHKG2, PRR5L, EPC1, BSG, MYO5B, RGSL1, ARHGAP36, AKR1B10, DLEC1, GXYLT2, NDUFAF5, ZNF91, MYH14, SCGB1D1, FRK, FSTL1, HNF4A, PLAC8L1, IER3IP1, CD24, PPIC, FERMT1, RAB25, PTGFR, ST6GALNAC1, P2RY1, FMR1NB, VSIG2, TRPV1, GNAI1, DEPDC1, PRSS33, CLDN7, TMEM47, IL18, OMG, MAB21L3, LRRC66, E2F8, ITGB3BP, SIRAL1, ID3, PABPC1L2A, OR5M11, KIF16B, SERPINA6, AMOTL1, PCSK6, ZRANB2, PRR20B, NEK3, SLC5A8, TMEM45B, PADI2, SESTD1, HOXB6, VSIG1, LPAR1, HTR4, FUT4, PLEKHG3, KRTAP13-1, AKR1C3, TAS2R41, FABP3, MPZL2, FNBP1L, CST9L, SERTAD4, UBQLNL, FARP1, MT1HL1, MUC4, ARL14, ADGB, B4GALNT2, RYR2, LITAF, NTRK2, CES3, HOXB5, NUDT15, PRR23C, PPIP5K1, TLN2, FAHD1, ADH1C, PTGFRN, PLEKHS1, GALNT1, PCDH20, RAPGEFL1, RRAS2, ROS1, PTPRD, EVA1C, GAREM1, TERF2, ORC5, FOXA1, DEFB1, CCDC34, SHROOM2, HOXA11, RAB11A, BTD, ASAP2, LMX1A, SELENBP1, PLK1, MIPOL1, FOXA2, CST3, RD3L, ERGIC2, MEP1A, IQGAP3, PLEKHG1, SPACA3, FAM120AOS, HORMAD1, ZZEF1, IZUMO2, ZNF41, FUT2, CNIH4, ATP8B1, MEP1B, CEACAM7, LRRC19, CRYZL1, NR2C2AP, TMEM11, KLF12, CABP2, LAMC2, EHD4, TFCP2L1, HRCT1, IL17RE, ABL2, TMEM63C, PID1, SMIM31, SOS2, PLOD2, RFXANK, SRI, TMEM125, APOBEC4, COXFA4L3, EFCAB3, TNMD, TRAM1, POFUT3, TNIK, EXPH5, PRRG4, EPCIP, GULP1, ACRV1, IL1R2, SYTL4, BUB1B-PAK6, RXFP4, PPA1, GSPT2, SLC9A1, HMGA2, LRRC31, RMDN2, EFNA1, DCAF8L1, COG3, COA3, SLC9A3, EPB41L1, PI3, HAPLN1, LDHD, SAMD13, DDC, CHP2, C11orf97, CCDC66, ICE2, GPA33, CYP2C18, NBPF4, SMC2, CCL28, TNS4, HOXB9, FARSB, SLC25A24, NEXMIF, ITPRID2, PLIN1, NXPE4, NUFIP1, OR8D2, SGK2, TMEM87A, GJB3, ZNF358, KLF5, FOXQ1, COA7, NRAS, MS4A12, CA3, NT5C, ABCG1, COX7A2L, PHTF2, NHSL3, TMPRSS4, KCNK5, ENTREP2, SLC39A2, SOCS6, FAR1, ANKRD22, PBOV1, FAM47C, MOCS1, CKMT1B, ACTN4, PAWR, MGAM, ESF1, NUDC, CEMIP2, PPARG, SLC52A3, PNLIPRP2, CA2, USP43, BASP1, SIGLEC11, F2RL1, HOXB8, CUL4B, ZNF774, OR9G1, SLC40A1, HECTD4, SEL1L2, NUP62, RAB32, ACOT8, CASP5, LIN7A, FA2H, KDSR, NR5A2, MISP, FXYD3, FGD4, CNTD1, ADAMTSL1, DSC2, ACKR2, OR5AR1, CDC42SE2, DEFB131B, EYS, IL20RA, SCGB2A1, UGT1A8, OR2T35, RELCH, ABCC5, S100A10, POU2AF3, SAMD3, GUCY2C, DUSP16, KHDRBS2, VSNL1, DSTN, DCN, MACROD2, INTS8, TMEM229B, C17orf75, MCTP2, YAP1, TAF5, PLEKHB2, CDC6, DNAJC15, HOXB7, CLEC2A, MRAP2, IMPA1, FABP5, CDC50B, PRUNE2, PLD1, SUSD1, LLPH, MAPRE3, GPX2, SLC26A2, HOXA10, SEMA4G, CRB3, TMEM219, GOLGA3, LDLRAD4, LRIT3, UBE2E1, ACAA2, NEU2, ZNF681, CAPZA2, BTF3, C6orf141, RIN2, FOXD2, LAD1, COL17A1, FUT6, CYCS, CLDN17, ATP23, POTEE, AK3, TTC6, AIFM3, CRB1, NXPE1, ZNF462, SEC23A, PKIG, FAM217A, PTH, NTAN1, SLC35D2, SLC37A2, CYP4F12, GPR143, NPSR1, SPAAR, DAZL, DNAJC25-GNG10, GPRC5C, ARHGEF5, OR1S1, EBNA1BP2, SPACA1, TBPL2, HHLA2, HRH1, LGALS4, ANKRD40CL, LGSN, SPMIP3, NHERF4, LMAN1L, IYD, EBPL, PIWIL4, ATP8B4, LRRN2, COX10, LPAR4, FSIP2, IFNA8, SPATA31E1, XK, EBLN2, SORL1, TMEM62, FRMD1, PDE6A, PGR, NIPAL3, PRR15L, TMEM236, DMBX1, TTLL5, OR2AP1, XAGE3, EPS8L1, EDN3, SSX2, DEMA1, FAM135A, MAGED1, HAGH, TAS2R9, DGUOK, DACH2, CDC42EP3, MTMR11, TTPA, ADAMTS1, LGR4, FAM3D, ZNF57, PLA2G4F, SLC1A1, TEAD1, OCRL, BARX2, TRIM58, SH2D4A, AGMO, GZMM, NUPR1, ADD3, COL28A1, UGT2A3, YAE1, WASL, CRCP, HEPH, SLC38A4, ANKRD62, ANO4, XDH, MGST3, SCAMP2, PIGR, TAS2R19, MICAL2, MTHFD2L, CLDN3, NCAM2, ZDHHC7, HOXA9, C5orf52, LRRC69, PMM2, RIOK3, BTBD3, MAVS, OLR1, FGG, GLRA2, SPANXN4, PANK3, TRIM9, CD177, FLRT3, HTR3B, MVP, PLSCR2, TMCO4, TEX12, FAM234B, NXPE2, AADACL3, ACSS3, CA12, HADH, OR10H2, CFDP1, THSD4, PKP2, ADGRA3, CDC42BPA, CIMIP4, TASP1, RHBDL2, SLC26A3, ADTRP, CASD1, FAM110C, RPUSD4, BTNL3, C1orf226, VANGL1, TGM5, BORCS8-MEF2B, SHH, PPP1R14C, UGT1A1, HSD3B2, KBTBD11, GANC, ARHGAP42, HAS3, UBE2D2, PAK1, OPHN1, POLR3D, TEX101, ARFGEF2, IHH, MPST, CHD9, LURAP1L, KHDC4, SMAP1, SPAM1, STX19, TAOK1, PLA2R1, NOL4, SHROOM3, NDNF, ZNF492, TMIGD1, ZNF541, APOBEC3A, BCAP29, ZP2, SYDE2, STRC, MS4A8, TAS2R7, UQCRFS1, TMEM81, SLC28A2, MARCO, RNFT1, STARD13, ADORA2B, HSBP1L1, RBBP8, NHS, GCNT4, AQP8, LNPK, FABP9, TNNI3K, UGT2B10, PRXL2A, DSG2, ARHGAP20, LANCL3, CPA2, PNOC, UBXN1, SLC35G1, TSPAN16, TDP2, SEMA4B, GPATCH3, SLC20A1, TRPM6, HACL1, DYNC1LI2, CAAP1, PGM1, GIPC1, NEU4, BCAS1, CWH43, CDH1, MID1, POF1B, ANGPTL1, OR51B5, SLC20A2, MAGEA11, GCNT3, DOCK5, SEMA3C, EPS15, TMEM170A, LGALS9, PRSS3, GPR39, ACSM1, OR2G3, MMP28, RPEL1, ZNF326, CYP2B6, CXADR, TMEM72, TMEM252, NAT8, RDH8, QRICH2, BFSP1, ADAMTS15, PLPBP, SULF2, GNE, CNR1, AGPAT5, SOX30, SH3D19, ACAT1, GOLPH3L, GOPC, GSTA5, DHDDS, PEX11A, LRRC7, PCK1, PLEKHA6, FGFBP1, ERVW-1, CCDC179, HGD, EFNA5, PITPNM3, CHKA, MTNR1A, GSTK1, CD59, TPK1, SFN, PITX2, HNF4G, ESRP1, COL10A1, UGT1A9, TMEM171, DUSP21, TMC5, PRDX6, GOLGA6L2, SOX9, SDR42E1, KLRC1, CACNA2D3, KCNJ2, ADH6, RPS29, FAM168B, AQP4, FLVCR2, SLC3A1, CDX2, FUT3, EYA2, CDH11, KNG1, EPB41L3, ARHGEF33, CDK14, SIAE, MATR3, HAVCR1, ZNF248, NPY5R, IL13RA2, RUNDC1, ALG14, NR1I2, KATNAL2, TSKU, TMPRSS2, MGST1, PROM1, STAM2, ARHGAP44, ZBTB38, SPATA46, HAO2, CCDC112, UGT1A10, PPP1R14D, NUPR2, RLIG1, PTGES3L, TRIOBP, TOX3, ELAVL2, SRSF12, EDDM3A, SLC27A2, PPP2R3A, VGLL1, IP6K2, ZNF750, NSRP1, ENTREP1, GDE1, SYT16, MEF2C, TSPAN12, FABP1, MUC12, TIE1, UGT1A7, SLC15A5, PDE4C, KRTAP13-2, NUP88, UGT1A6, LRIG3, SGPP2, SPATA31D4, TMEM200A, PACSIN2, STPG1, FAM107A, P3H2, PIAS2, ATP9A, TEDDM1, SYCE3, ECHDC1, PPP3R2, TMPRSS15, ISM2, SPATA18, SMC6, DMRT2, RDH13, IQCK, SMIM32, DNAH9, PDLIM1, OR52M1, PSKH1, CLUL1, GORAB, METAP1, TCEA3, CA1, B4GALNT3, ATP13A3, KRT20, UPP1, STEAP3, METTL2A, FGFR2, OR51T1, GNG12, ORC1, PLS1, CRYGS, DNAJC25, RPAIN, WDR93, BARHL2, MME, SLC17A4, FAM78B, DRD5, USP26, ZC3H12C, CPNE8, FITM2, TMEM229A, SVOPL, UGP2, OR9A4, NKAIN1, RSBN1, ZNF724, UBAC2, PGAP3, ITSN1, RAG2, SLC9A2, SPA17, NOX1, MPND, KRABD1, HMGCR, KCNK1, OR9Q2, TLCD2, CATSPERB, SPON1, PRKG1, EHF, GAL3ST2, OR8D1, SUMO4, SH3BGRL2, ABCA5, SPMIP10, PYGB, SLC51B, TMEM37, SDCBP2, TXNDC2, RNF128, SLC16A9, PFKL, CHRNA2, KANK4, MTMR2, GCC2, GPR15LG, GBA1, KRCC1, TJP3, STYK1, CCL15, PTGES3L-AARSD1, HDHD2, BMP2, HBE1, SATB2, POPDC3, MAPKAPK5, SCIN, KITLG, KDM4A, ETHE1, ALOX15B, ST14, TTLL6, KPNA7, KIAA0040, RNASE8, BCL2L15, HMGCS2, VWC2, ARHGAP26, TINAG, MIER3, FAN1, UPK1B, SLC10A1, SLC10A5, HOXA7, CYB5D2, CLDN8, ZPLD1, CLDN23, PCSK5, TRAK2, CMBL, KLB, OR2B6, CTTNBP2NL, A1CF, OSBPL10, KRTAP8-1, CLCA4, RASEF, CDK3, TUBAL3, ANKDD1B, HSD17B2, PRKAB1, B3GALT5, MIER1, SELE, POPDC1, RPS6KA6, ISX, LIPH, SDR9C7, THBS1, ALDH3A1, MTM1, RAD51, USH1C, GJB1, CEACAM5, AGPAT4, MEIOB, COG5, ALDH1A1, SGSM3, UBQLN3, NPY1R, KRTAP10-4, DEPDC7, HOXD1, BORCS8, OR1S2, CDHR1, LRR1, C5orf63, OVOL2, EREG, HNMT, PDE3A, PLCE1, TMEM265, WDFY1, TMED7, MTUS1
Column: 41588_2026_2755_MOESM6_ESM.xlsx-top1k_proteinCoding_gene-Topic29_Gene

Genes (999): CIDEC, XKR9, SLC22A1, PLEKHA4, PROCR, CLDN2, PTGS2, CASP1, NHLRC1, TFAP2D, ACACB, C6orf141, FLVCR2, GLYCTK, CCL25, MGST1, ST8SIA6, LCT, AMOTL2, ADAMTS15, HPGD, RASSF10, ASAH2, PRSS3, HNF1A, ADH6, EREG, CCL28, CDH1, PON2, POTEE, SLC51B, SYT13, CDK18, EDN1, PGK2, SMIM35, RXFP4, HEXB, SOX9, SEMA4G, C20orf202, FERMT1, SLC51A, BARX2, TMEM74B, RAB38, ESRP1, GALNT13, DEFB1, DGUOK, SLC7A2, ZNF608, BMP4, RGS11, SNX7, FGF9, RASGEF1B, CHPT1, C9orf152, LRRC19, TM4SF4, TTLL6, RBM15, TP53I11, SYBU, NAGS, UNC93A, FAM3D, KRT17, ENKUR, ZNF860, MATN2, SPINK1, S100G, AKAP4, SIKE1, OGN, RIMS2, TOP6BL, SLC5A1, KLHL34, ITGB3BP, HAAO, TMEM252, ADCY10, DEFB131A, RPS25, GHITM, CNTN4, OR1S2, ETV1, LPIN3, RASSF9, COBLL1, CNGA1, DHRS11, COBL, EMB, NEURL1B, CDR2L, TKFC, CXCL9, TXN, PANK1, MAVS, RNF43, USH1C, RMDN2, SOCS6, TEX12, MCOLN3, PGAP1, TJP2, CES3, GRAMD2B, PMM2, TFF3, TAC1, ENC1, PTPRH, RAB20, ACSS3, CDC42EP4, MYOM1, SLC5A9, SLC7A8, MAP1LC3A, NR1H4, ZNF285, B3GALNT1, NBL1, C1orf116, SH2D4A, HAGH, PRSS12, LGR5, HOXC10, RNF145, PTPN14, PEPD, CAPZA2, LAMB3, EPCIP, SLC5A2, PKD1L2, TMEM25, ARHGDIG, LGALS2, MSI1, TERB2, FAHD1, SLC35A3, DACH1, SLC5A4, RAI2, LDLRAD4, HUNK, TMEM139, ZNF750, ALDOB, FMO1, PRR15L, CYP7A1, LURAP1L, LIMCH1, TMEM86B, CEACAM16, CNTFR, SLC25A34, SACK1F, GALNT16, MME, TJP3, CACNB2, SLC26A3, PDLIM5, SLC30A10, HOXC5, ADCY2, GULP1, ANKDD1B, EPS8L3, FAM151A, ST6GALNAC1, SLC13A1, MYO1A, DMAC2, MALL, CREB3L1, VSTM5, SRI, TMEM126A, HKDC1, PTGFRN, ARSD, THSD7A, BCL2L15, TGFBR3, GJB1, TMC5, MTUS1, CEACAM18, CDX2, SOWAHA, TMEM238L, HNF4A, RAPGEF5, APOBEC3A_B, RBBP8, ZNF112, TMEM125, AADAC, C1orf74, PPP1R1B, EVPLL, PHKG2, NEUROD6, RASGRF2, PTGR1, LIN7A, CASZ1, NPNT, IL17RE, NMD3, TSHZ2, PCDH20, HOXC11, FAM107A, HOXD4, AKR7A3, MPZL2, JAGN1, GRHL2, RBP2, AGTR2, BMP2, KCNMB2, FUT3, PER2, GPR39, CXCL2, TRIM15, FGF19, CTSB, C1S, C1QTNF1, LCN2, EPB41L3, LIF, MT1H, CBLN4, ADAP1, PLBD1, SSTR1, C5orf63, PRR23C, RARRES1, ORC1, TSPO2, TMEM265, FABP1, MOGAT2, SLC39A5, SLC22A2, SLC44A3, FGFR4, IGSF23, ACTN4, CPO, MGAT4A, RIPPLY1, TAS2R41, PCSK5, ABCG5, ROS1, DDC, CYP2B6, NAPEPLD, HAO1, CLU, SAMD5, EBNA1BP2, SLC19A3, TRIM10, LAD1, HSBP1L1, CHN2, SPAM1, SOWAHB, KRTAP4-4, MMEL1, PLCE1, CGN, SULT1A2, C10orf53, SLC46A3, CHRNA7, SIGLEC15, SMAD3, BAIAP2L2, PARP8, DEFB114, PID1, LARP1, CDCA7, UNC5D, RNF180, ERBB3, PRKG1, C15orf62, CNDP1, RNASE8, ETV4, TBPL2, CASP5, SHLD1, ACRV1, MARK1, C11orf58, F11, MYH7B, MAFB, TMEM213, MS4A8, RAMP1, PATE1, AOC1, CLIC5, FAM20C, TMPRSS2, IGFBP2, ZNF219, HCN4, LRRC75B, C1orf210, FABP7, XDH, SLC10A2, REG3G, TAS2R19, CEL, KLK1, S100A14, ALKAL2, C2orf72, RIN2, GPATCH1, CFAP44, CYP1B1, HOXB9, TNS3, UGT2A3, RIPOR3, DMBT1, OPALIN, ZNF804A, ADTRP, AKR1C4, C5, PNLIPRP2, C3orf85, OPHN1, LIN9, STX19, TLL1, SLC52A3, FOXP2, UGT1A8, TMPRSS15, MYH14, ACKR3, B4GALT6, TEKT3, PLA2G2A, PDZK1, KDM4E, PHGR1, CLUL1, NTN1, HMGCS2, UGT1A4, MYOM3, KISS1, PGGHG, LACTB2, DSG2, LUZP2, TMEM171, HMOX1, APOBEC3A, CELA3B, MOCOS, STH, ZNF454, DSC2, TTC36, CYP4F12, SLC2A14, GCNT3, PPP3R2, TOM1L1, FARSB, VILL, FBXW10B, PYCARD, HEPH, RRBP1, FRK, DNAJC5, HOXA5, SCTR, MGAM2, DDX52, BCL2L14, IL36RN, PLIN1, SLC25A21, OR1S1, DMBX1, CYP4A11, SULT1C2, CES2, A1CF, SLC7A6, EDN2, KCNJ13, SULF2, FGA, HAPLN4, TRPC6, LEAP2, TBC1D21, CHP2, CLDN12, SLC27A2, LCLAT1, MUC17, AQP12B, PIK3C2G, EPHA8, TMIGD1, TMEM82, MRAP2, PLA2G12B, NEDD4, KLHDC2, FRAS1, TMEM45B, RIPK4, THRB, KCNJ3, SLC6A4, SAA2-SAA4, MROH7, C4BPB, INTS12, ATP6V1B2, TMEM219, NAT2, BTNL2, VDR, KCNK1, MT1G, AKR1B10, RPS29, CYP2C18, CKMT2, GSTA5, TXNDC2, CA1, CYBRD1, INPP5J, CYP3A4, GDA, GPC3, ME1, NR1I2, SLC16A5, VIL1, NIPAL1, PRLR, MALRD1, PAQR7, MARK4, ABO, BANF2, AMN, OAT, INAVA, ANO6, STK3, GAS6, FAM8A1, AKR7L, FOCAD, HNMT, SGPP2, LRIG3, CYP27A1, PRAG1, NPAS2, CRYBG1, TM6SF2, METTL24, B4GALNT2, CFTR, TMEM207, SLC1A1, PYY, ZFHX3, RGS22, ABHD17C, RALB, GSTA1, MYL4, RNF128, WFDC12, GNAI1, TSPAN8, IL18, CRYGC, PHYHIPL, GATA5, SLC6A9, EPHA1, TSBP1, SLC6A7, TLN2, INTS8, BTC, LPAR5, CNKSR3, PCSK6, LONP2, HCRTR2, KRT1, PNLIPRP1, KCNV1, ECT2L, CCND2, HNF1B, PADI3, CRHR1, FAM3B, BTNL3, LZTS3, RGS21, OR9Q2, DCBLD1, PARD6B, HOXB7, CTTNBP2, CREB3L3, TTC22, DGKG, TRIM36, HOXD1, CIMAP2, ACE2, CDH11, CRYZL1, PPP1R3A, KBTBD11, PLIN2, CISD3, CLDN15, PLEK2, LRRC28, B3GNT3, ATP8B4, CATSPERB, GABRA6, BMP3, GREB1L, OTC, RNF217, PRRG4, CA12, ANXA13, SYDE2, ZNF575, TYMS, AGR3, NHERF4, DDO, PDE3A, MB21D2, ANKS4B, TRPV6, CSRP3, IL17RB, DPYS, TENM3, UGT1A6, CYP4B1, TOX3, MVP, EGF, ENTREP1, FGF3, UGT1A5, FAM217A, CFAP221, CNIH4, GNG12, DEPDC7, TACC2, SACK1B, ZNF462, SULT1E1, G0S2, URAD, DSG3, OLFM4, KCTD3, USP43, SPATA31E1, TAF15, TM4SF20, TRAPPC4, NANOG, FCAMR, SLC38A1, CDC50B, CRABP1, OTOGL, LMX1A, EHD1, ADH1C, PYDC1, PNLIP, NGEF, TNFRSF11A, ZNF233, LYZL4, RHPN2, TRIM14, RHOBTB2, ADRA1D, GUCA2A, KLF5, S100A16, NQO2, CYP3A5, OVGP1, CRISP3, CDHR1, HOXA4, PIGR, SELENBP1, RNASE1, CIAO2B, MEIOB, PI3, KIZ, TERF2, EFNA2, RNF111, KNOP1, PRPF38A, SLC13A2, PRSS8, RPS6KA6, MT1F, SEMA5A, EPCAM, WDR82, DPP4, BTNL8, ERN2, EVPL, POF1B, LGALS3, GALC, MUC3A, SUSD1, SAPCD1, TLDC2, NRP1, SMIM24, TINAGL1, SMIM32, CARMIL1, OR5M10, TGM3, MEP1A, FUT6, ADAMTS19, SLC17A4, CDK10, OR9Q1, IYD, ASPRV1, C11orf97, CBLC, MNX1, CPA2, KRT15, COXFA4L3, CDC42BPA, KHDC4, CDC42EP5, STRADB, NLRP6, TTC23, RHOBTB3, GRIA4, ARHGEF26, SULT2B1, TMC3, GGT6, KCNQ3, CA3, PGAP3, KRT20, COX19, SLC22A3, MFSD1, NTN5, CHDH, FABP6, PLLP, IRF8, PKLR, GABRA4, LGALS4, TAAR2, OSR2, DPEP1, SLC34A2, RAP1A, SEC16B, INPP4B, ARHGEF38, GSTM4, SLC7A9, ATRN, GPX2, AKR1C3, LRR1, SEMA3C, ITGA2, PDE6A, B3GNT8, PDIA2, CACNA1D, RAPGEFL1, COL17A1, ADD3, AQP12A, FUT2, WIPF3, TSPAN12, SLC9A3, GGT1, TMEM229A, HNF4G, BRINP3, IQCK, OPLAH, CMBL, MBOAT1, GTF2IRD1, SLC6A20, HDHD3, PCSK9, PGLYRP4, EPN3, GATA6, SLC18A1, PLS3, EDARADD, ABCG8, GLIS3, REG1A, LRRC66, GLP1R, APOBEC1, SLC39A14, KIF16B, KRT222, KRT19, NEDD4L, SLC37A4, PLA2G4A, PATE2, MAOB, UGT1A1, ABCC11, FGF18, MAL2, EMP2, TMEM72, LGR6, SDC2, PLOD2, PLA2R1, SLC3A1, HSD3B1, RASEF, SLC11A2, CHST5, AKR1C2, REG1B, NHS, CXADR, SERP2, AIG1, PRELID3B, BLNK, P2RY1, SAA2, ETHE1, FUT4, CYTH3, CD302, HTR4, SLC15A5, AP1M1, TTLL5, KCNQ1, PFKFB2, HOXC13, BMAL2, TRPM6, PLEKHS1, NR5A2, SERPINA7, STARD13, GNA11, TBX20, TMEM253, ADRA1B, HIF3A, PDSS1, CDX1, MPV17L, SLC5A11, TENM2, ATP6V0A4, SPON1, KCNIP4, DOCK5, IFITM5, RNF186, CDH16, IL22RA1, CERK, ST14, CHMP4C, GRB14, RNF212B, MUC13, KL, SERPINB5, FLRT3, ADGRG7, ADRA2A, COX10, SCIN, AGXT2, SP8, KCNE3, RP1L1, CLDN7, MYBPC1, SMIM31, ZFAND1, SLC1A7, VANGL1, PLXNB1, TNMD, SLC47A2, WWC1, MLNR, GLTP, GSTA2, PGM1, TNFSF15, CCNB3, ZDHHC19, ARHGAP28, ARHGAP8, PTPRM, FREM1, DEFB131B, CIZ1, MRPL15, SH3BP4, PTPN3, CDK15, PIWIL4, BCO1, CYP3A43, TMBIM1, ANO9, CYP2C19, SERPINA3, HMGA2, PKP2, SI, EMP1, NAALADL1, ALKAL1, TRIM72, NOS2, SEMA3D, LYPD6, TMPRSS4, HSD17B2, CUTC, CRYGD, IZUMO2, C17orf78, C6orf132, MYBPHL, ZBTB38, TMED6, MISP, CLRN3, SLC10A5, PLEKHG1, PRR5L, ISX, GABRB1, CHRM3, VWA2, KRT14, SLC28A3, CD1D, FABP3, TMEM236, CEBPA, WFDC2, L3MBTL4, MYCN, TINAG, HID1, AFAP1L2, SACK1A, XKR5, ANPEP, SPHKAP, MS4A5, ECM2, ARHGEF10L, TCF21, WDR36, STXBP6, SLC23A3, OVOL2, RPAP1, AGMO, HAPLN2, BOD1L2, WFDC10B, SHROOM4, ATP11A, MLXIPL, GHRHR, ETS2, PAX8, MT1B, NEK3, KRT2, SLC2A2, CHAC2, GSTP1, KRT9, DEFB113, BNC2, FUOM, HHLA2, UGT3A1, LAMB1, EPB41L4B, PCDH15, ACSBG1, GJB3, CDH20, RBBP8NL, CLCA4, RHOD, HOXA3, EDN3, KRT18, STK31, GPD1, PDZK1IP1, ANKRD40CL, GEMIN7, GBA3, EPB41L1, COL21A1, OTOG, C4orf51, PKDREJ, TRIM29
Column: 41588_2026_2755_MOESM6_ESM.xlsx-top1k_proteinCoding_gene-Topic30_Gene

Paper: PMC13649587 (part 10 of 16)
